Paper: PMC2967779
Gene lists read by software from the paper's tables and supplementary files (Rummagene). Names were converted to human gene symbols, whatever the organism studied; row order is not kept.

Column: v1.xml-TABLE_2-Target_Gene
Genes (5): SGPP1 NGB HIF1A NUMB DLST
